Gene lists read by software from the paper's tables and supplementary files (Rummagene). Names were converted to human gene symbols, whatever the organism studied; row order is not kept.

Genes (39): OXNAD1, PCNT, RFWD3, PRDM14, PMF1, CENPE, THOC1, ZNF638, SALL4, FAS, GAB2, WDR73, MANBA, KITLG, SNAPC5, G3BP2, HEATR3, STK11, MTOR, ATF7IP, KIT, ZFPM1, GSPT1, BAK1, HNF1B, AIFM3, SMARCAD1, ATG14, USP35, MAP2K1, DMRT1, DICER1, CCT3, ZNF254, ZWILCH, RESF1, GATA4, CNOT2, TEX14
Column: 41598_2020_57834_MOESM3_ESM.xlsx-related_gene-gene
Caption: Supporting Information

Genes (19): FOXC1, DCAF5, PDCD4, HABP4, ERG, KIF26B, TP53INP1, JUN, TET2, FRMD4A, ZNF2, TNS1, NR2F2, NR2F1, PALLD, ITGB8, GPC6, BICC1, SCN2A
Column: 41598_2020_57834_MOESM1_ESM.docx-0-Hub
Caption: of different categories of FFLs for the top ten TFs and miRNAs (Supplementary Fig. **S1**)  Supporting Information

Genes (21): PALLD, PLXDC2, FRMD4A, STAT6, ZFP36L1, TFAP2C, EPHA2, JUN, IRF8, SOX9, TNS1, GATA3, RND3, KLF4, SPI1, CHST7, MCOLN2, TAGAP, TIMP3, SETD7, MBNL3
Column: 41598_2020_57834_MOESM1_ESM.docx-1-Hub
Caption: of different categories of FFLs for the top ten TFs and miRNAs (Supplementary Fig. **S1**)  Supporting Information

Genes (17): KLF17, MYBL2, SPZ1, MAFA, LHX3, KLF4, NANOG, TFAP2C, POU5F1, FOXH1, FOXD3, NR5A2, DLX5, FOXM1, MSX1, FOSL1, CDX1
Column: 41598_2020_57834_MOESM2_ESM.xlsx-NSE_TRF-TF
Caption: Supporting Information

Genes (55): BICC1, PIK3R3, KATNAL1, PRKD1, TMEM100, ZMIZ1, ATP9A, LOX, PDCD4, KIF26B, CHD7, SPATS2L, ATP1A2, UHRF2, ARHGAP6, EFNA1, EFNA5, CAMK2A, PALLD, GNPNAT1, CTTNBP2, GPC6, FRMD4A, TBX3, ITGB8, PRRG4, SCUBE3, VLDLR, PHYHIPL, DCAF5, PCDH18, CDH6, MCF2L, TP53INP1, FAM107A, IRS1, GPM6A, GAB2, EPHA4, SAMD4A, ZNF652, ZHX1, VDAC1, LRCH2, RNF152, ZC3H6, ARHGAP24, FHL1, PPP3CA, RND3, SLC4A4, GPR135, ADAMTS5, LYPD6, ZFP36L1
Column: 41598_2020_57834_MOESM2_ESM.xlsx-NSE_TRF-Gene
Caption: Supporting Information

Genes (26): FOXM1, HNF1A, NR2F1, ERG, JUN, SOX5, SMAD9, GLIS1, DLX5, FOSL2, FOXA1, HES1, TCF7L2, PITX1, NR2F2, TAL1, ETS2, GLIS3, SNAI2, STAT6, FOXL1, FOXC1, GLI3, NR1H4, CTNNB1, SOX9
Column: 41598_2020_57834_MOESM2_ESM.xlsx-NSE_TAF-TF
Caption: Supporting Information

Genes (101): TRPM3, HIVEP1, RHOBTB1, ATP9A, RASSF2, FREM1, FMNL3, PCMTD1, ADAMTS5, CNKSR3, CHD7, PTGER3, CTTNBP2, SLC35A1, EGFR, DZIP1, PRRX1, TP53INP1, SPATS2L, EFNA1, FZD6, RNF152, ANGPTL2, ZMIZ1, NAV2, ZHX1, ARHGAP6, PDGFRA, COL1A2, SCN2A, OSR1, COL5A1, SP8, PHYHIPL, PTHLH, TMEM14A, EPHA3, ATP7A, FRMD4A, MAPK4, ZFP36L1, TULP4, LRCH2, TGFB2, RND3, FHL1, PALLD, ADAMTSL3, ADRA1B, DCAF5, EPS8, TIMP3, PLAGL1, SEC14L2, TMEM100, LOX, SHANK2, CDH6, UHRF2, PDCD4, RNF128, KLHL31, ST6GAL2, STARD13, CAMK2A, LYPD6, TBL1X, ASPN, TEX2, FGD5, BICC1, COL13A1, SLC38A4, PPP3CA, CNN3, ITGB8, CPS1, JPH2, ZNF2, CYBRD1, PDE7B, PTPRK, SYTL4, PRRG4, SCUBE3, ZFHX4, ARHGAP24, GPC6, ISM1, EDNRB, KCNN3, MAP3K12, TNS1, SLC24A3, KCNA1, KIF26B, FRMD4B, HABP4, KIAA0513, TET2, GAB2
Column: 41598_2020_57834_MOESM2_ESM.xlsx-NSE_TAF-Gene
Caption: Supporting Information

Genes (12): FOSL2, HES1, FOXA1, SNAI2, SOX5, ARID5B, GLIS3, EPAS1, ERG, NR2F2, HAND2, FOXC1
Column: 41598_2020_57834_MOESM2_ESM.xlsx-NSE_MRF-TF
Caption: Supporting Information

Genes (52): ITGB8, ISM1, PPP3CA, ADRA1B, TNS1, GAB2, ATP7A, THSD7A, SLC35A1, ASPN, TIMP3, LYPD6, ZNF2, COL13A1, EDNRB, FMNL3, LRCH2, HABP4, MAP3K12, EFNA1, SETD7, EPS8, PDE7B, SCUBE3, TET2, LOX, KCNN3, ANGPTL2, TRAK2, NFIX, CNKSR3, SCN2A, PRRG4, KIAA0513, GPC6, DZIP1, FAM107A, HMGCLL1, DCAF5, STARD13, PCMTD1, FREM1, PTHLH, TBL1X, ATP9A, SPATS2L, FRMD4A, MAPK4, BICC1, ZHX1, EPHA3, COL4A1
Column: 41598_2020_57834_MOESM2_ESM.xlsx-NSE_MRF-Gene
Caption: Supporting Information

Genes (16): TAL1, GLI1, POU5F1, IRF8, FOXM1, SPI1, KLF4, NANOG, NR1H3, SOX10, GATA3, KLF11, TFAP2C, MSX1, JUN, FOXF1
Column: 41598_2020_57834_MOESM2_ESM.xlsx-SE_TRF-TF
Caption: Supporting Information

Genes (51): PDCD1LG2, ECHDC1, SETD7, SYP, RAP2C, HEY2, PAX9, SLC16A1, PLEK, EPHA2, DHTKD1, ZBTB39, FRMD4A, MEX3B, FRMD4B, LAMC2, SAMD4A, PTGER4, CHST7, ULK1, FAM20C, NHSL3, DUSP6, OTUD4, MYO1F, HAS3, LPAR1, HNMT, RND3, CSF2, PALLD, SLC1A1, CSPG4, CDKN1A, DUSP1, EPB41L1, NOG, PIPOX, PLXDC2, SESTD1, EML5, JAG1, TNS1, CSRP2, DPYSL5, CPEB1, CCND1, MPEG1, XKR7, UBASH3B, GFPT2
Column: 41598_2020_57834_MOESM2_ESM.xlsx-SE_TRF-Gene
Caption: Supporting Information

Genes (28): EPAS1, MYBL2, KLF4, NR2F1, NKX3-1, NR1H3, GATA3, FOXA1, SMAD9, TFAP2C, KLF11, JUN, SPI1, HOXA10, STAT4, ETV6, CTNNB1, ERG, SOX9, NR2F2, STAT1, ETS2, ELF4, STAT6, SMAD7, HOXC8, RUNX3, IRF8
Column: 41598_2020_57834_MOESM2_ESM.xlsx-SE_TAF-TF
Caption: Supporting Information

Genes (66): EXT1, TAGAP, GFPT2, MEX3B, CD40LG, SETD7, BICC1, GPM6A, TCF21, FRMD4B, ECHDC1, PPP3CA, IFFO2, EPHA2, CRTAM, ZFP36L1, MEIS2, IGSF6, NFIX, TGFB2, PRRX1, CPEB1, EML5, FRMD4A, CYP4F11, ULK1, ZBTB39, CSF2, PLA2G2D, MTMR12, CHST7, ABCD2, DUSP1, ARHGAP6, SCARB1, NOG, CCND1, RND3, DUSP6, LGI1, SLC16A1, CTTNBP2, TIMP3, CD69, KIF26B, FAM20C, PALLD, RAP2C, HS3ST1, LPAR1, MCOLN2, AXL, PLXDC2, CRISPLD1, UBASH3B, PLEK, ZNF385A, HNMT, MBNL3, CITED2, PTGER4, TNS1, ZCCHC24, TMEM229B, FAM78A, SAMD4A
Column: 41598_2020_57834_MOESM2_ESM.xlsx-SE_TAF-Gene
Caption: Supporting Information

Genes (17): GATA3, FOXF1, MYBL2, MYC, JUN, SNAI2, GATA6, EPAS1, NR2F2, ETS2, FOSL2, ERG, HOXC8, ETV6, FOXA1, KLF4, GFI1
Column: 41598_2020_57834_MOESM2_ESM.xlsx-SE_MRF-TF
Caption: Supporting Information

Genes (28): ITGA5, ZFP36L1, LPAR1, ARHGAP6, RAP2C, MEIS2, NOG, TNS1, RND3, IGSF6, FRMD4A, EVI2A, GPM6A, SOD2, EPHA2, MEX3B, PLA2G4A, CRISPLD1, TIMP3, DUSP1, SLC16A1, EML5, FRMD4B, SCARB1, CITED2, HNMT, CLDN11, UBASH3B
Column: 41598_2020_57834_MOESM2_ESM.xlsx-SE_MRF-Gene
Caption: Supporting Information

Paper: PMC6972857
